Paper: PMC6738113 (part 4 of 9)
Gene lists read by software from the paper's tables and supplementary files (Rummagene). Names were converted to human gene symbols, whatever the organism studied; row order is not kept.

Column: 41416_2019_477_MOESM10_ESM.xlsx-WT-0-30-ID
Caption: peaked between 30 and 60 min following stimulation (Fig. 4a, b and Supplementary Table **8**)  Supplementary Table 8
Genes (1837): PPP1CB, ZNF142, MICOS10, RITA1, CMTM1, UBL5, ZFYVE28, PTPN23, SERPINE1, NDUFB6, PRRT2, RACGAP1, METTL18, SOX13, ATXN2L, LACTB, GNB3, CDK20, GJB5, ATP5MJ, SCNN1A, NFIC, CLIP3, POP5, PLP2, FCF1, RSRP1, CDC50A, RNF7, MUC20, ZSWIM4, DAG1, RAB21, CDC42SE2, NCKAP5L, ERCC8, RTL8A, UQCRQ, SMTN, FAM222B, RPE, ALG5, SWSAP1, BCL2L2, SEPSECS, ONECUT3, PPAT, PRKCG, PHF7, ZFP36, ZBTB17, LMTK1, DCST2, HMGA1, SERINC2, MYZAP, VMP1, KLHL17, ZNF628, NOTCH1, ZNF84, ARL2, GGA3, FGFRL1, BEGAIN, SEMA4G, RAP2A, CEP97, CYP4F22, HSD17B6, EIF4E, CYP1A1, NAA60, CLPTM1, CDC25A, NCOA6, RBPMS2, FOXP4, SMNDC1, COMMD10, ZNF213, CRYBB3, TMEM242, IER2, ENTREP3, TGFBR3L, TCAP, LSM11, PHLDA2, ARHGAP17, ATP6AP2, P2RY1, RPS24, IER3, ZFP62, MEGF6, TTLL3, SNED1, DHX34, LYSMD2, FAM117A, LGI4, ANKRD16, LRRC37A, RNF208, TP53RK, RTKN2, PLAC8L1, SAXO3, OVOL2, ARID5A, S100A4, HS2ST1, MSANTD4, AKT1S1, PLPPR2, BACH1, RPL36, NMB, EEF1B2, CASKIN1, FBXL19, FAAP100, IFI27L2, EP300, PIDD1, MIB1, ANKRD37, NXPH4, SEC61G, TNFSF13, B4GALT3, PER1, MRPL54, FNTA, HSF4, TMA7, HMGB1, DUOX1, VEPH1, LRRC40, MINK1, AMOTL2, CHCHD7, CYP26B1, SLCO1B3, PSME1, RPS14, MYL5, FAM107B, RAB5IF, TTC31, SAMTOR, ZDHHC21, WDR36, RBM7, HOXA7, CEL, GEMIN6, GGCT, PEMT, SKA1, KIAA1586, MAP3K14, ZNF85, FCGBP, SLC2A4RG, NLGN2, NKAIN1, RERE, LCAT, RPL37A, PKD1, DPY19L4, SLC4A11, TSC2, SCNN1D, SOCS4, EGR1, NDOR1, EGR2, ZNF780B, NUDT13, PCED1B, CCNG1, HARBI1, FAM193A, PRAM1, AGER, TRAPPC5, BCKDK, THUMPD1, LPAR2, ACY3, CHST1, ST8SIA5, FBXO33, ABCB8, TPRKB, NRGN, IL2RB, MED16, RPAP1, GRIN3B, C13orf46, COX14, STKLD1, RSPO4, PLEKHA6, BCL3, NPIPA9, ARHGDIA, WDR97, TARDBP, BLOC1S5, UNC5A, MREG, PDIK1L, ME3, PRKAR2B, BOC, RHBDF2, TBL1XR1, PGGHG, NPIPB11, CCDC117, NOC4L, LGALS9, RPL35A, UEVLD, WASF1, SETD9, DTD2, SPATA2, RBM27, SAP30L, OTX1, CENPU, SLC10A5, SCARF2, C2orf66, TTLL9, SESN1, TRPM5, CDC42EP2, ZNF711, CHRNB4, RTBDN, CRAT, PAK4, MANF, HEXD, GMFB, SLC29A3, YOD1, CHERP, BSCL2, CIZ1, KIFC2, BZW1, DCUN1D4, SNRPE, PSMB1, ESR1, CMTM6, LPAR3, IGF2, DYRK1B, TSPAN2, GPR158, C2CD2L, ZNF302, DYNLL1, CDH24, ZMYM6, ITGB7, FBXL8, RPS27L, PIPOX, C9orf152, CLK1, TGFB1I1, LIN7C, FAM110A, STT3B, PEAR1, IFT25, ZNF408, ACTR2, NDUFS4, BANF1, CACNA1A, SYPL1, NTSR1, PITPNM2, SRCAP, SBK1, AGBL3, BIRC5, DLGAP4, BRPF3, PHOSPHO2, RASA2, CEPT1, LOC400499, ZNF580, TIMM17A, RAB6C, CC2D1A, CSAG3, ARRDC3, IRAK4, TSPAN18, FOSL1, PRICKLE3, AGPAT1, TMED7, MAPK1IP1L, RPS15, GAS2L1, RAVER1, MIER2, TRIM74, BCAM, ISOC2, CCDC125, RAB3A, CITED2, PPP6R1, XPA, CLHC1, WDR31, ERF, IGDCC4, MLXIP, CIMAP1B, ULBP3, UPK1A, FAM89A, FERMT3, NDUFA5, VPS37B, SLC25A35, NFATC1, IMMP1L, CHURC1, FER1L5, SELENON, NRG2, ODAD4, LRRN4, COX5B, NTHL1, NR4A1, TBX6, UBALD1, LAMTOR5, MUC3A, SLC35E4, MAMDC4, PCED1A, NAA50, CLEC11A, MAST3, PKN2, MAP1S, GRIK5, EPOR, EXOSC3, C6orf132, MEF2D, SEC11A, MDH2, KRTAP2-3, CISD2, MTCL2, CCDC17, USP36, DNAAF10, RALA, TCF7L1, PRTN3, MAPDA, SGTA, PDLIM7, SLC6A12, COX6C, NDUFA2, SLC4A3, GLI2, TFAM, SNRPG, GPAM, SIDT2, UPK3B, PML, S100A2, UCP2, LHB, CACNA1H, FBXO22, MYOM1, CYP2U1, LYSMD3, PNPLA2, RARA, ARL5A, COMMD6, CIMAP3, ESRRA, TOX2, RPS29, SDR16C5, SEC16A, SIPA1L3, TMEM52, PHC1, IAH1, PRR7, RPS3, CDK18, DNM1, TPP1, MMP7, PON3, FBXO30, LSM1, POM121, EPHA2, PDZD7, ZMIZ2, IKBKG, RAC2, GRINA, PRR36, CDC26, HSD11B2, AKR7A3, IDH3G, TMEM175, SMN2, MRPS2, KIAA1549, PRAG1, IGSF9B, PLEKHF2, PHF5A, TEPSIN, VPS9D1, CDC37L1, CUL5, PCDH1, FAM222A, SAP130, TSNARE1, COL6A1, COXFA4, NHLRC3, C2orf69, CEACAM1, STK36, PIGN, FAM228B, ZDHHC11, TFAP2A, MORF4L1, WDR90, NFKBID, SDHAF4, SCAMP4, SEPTIN5, PIAS3, GPR83, ZNF573, RAB3IL1, MYL6, NPIPB5, PTDSS2, KRTAP4-12, SPCS3, TIMM8A, TSSK3, ZNF469, DMTN, LRRC56, CREBBP, GRID2IP, SNAI1, EID3, FPGT, MDFIC, COX7A2, MAP3K12, FGD1, TMEM106A, TMC8, TULP3, PPARD, FANCF, PRSS22, LIAS, MRTFA, RFXAP, AMH, CHAMP1, RDH14, GVQW3, DNAJC19, RFESD, S100A6, PCDHB13, POLM, KMT2D, MRTO4, MSLN, GBE1, KDM6B, LYPD3, PRRT4, ECH1, NAV2, MRPL22, COX7B, TMEM150A, PTPN18, CLPP, NKPD1, MRPL27, NAPEPLD, TBXA2R, MFAP3, SRRM1, CYSLTR1, CHPF, OTULIN, NXT2, SORBS3, RTN4RL2, MRPL46, DNAAF3, DSCC1, PRKD2, TATDN1, ADGRB1, TMED1, FKBP1C, RPS20, SLC75A1, AP1G2, MAPK4, CNGA4, SEMA6C, KRTAP2-1, COX7C, JUNB, KBTBD3, HNRNPA3, BEST4, RFK, ARHGAP1, CACNA1G, MYRF, RIN1, NR4A2, METTL25, CISD1, CRIP1, DCP1B, TTC34, RPRD2, LTBR, DNAJC12, RNF44, SLC25A40, CD74, ZDBF2, ULK1, LSR, MED4, TMEM191C, TSTD1, ZNF358, ZBTB6, PLXNA2, PLK1, DNAH1, SAMD4B, ADRA2B, CCDC97, PPP2R3C, KCNAB3, GLRX5, NPDC1, TGFB1, STEAP1, SLC45A3, ATG16L2, SAMD5, SF3B6, PPP1R3D, RELA, CD276, USB1, DMAC2L, ARHGAP33, LRRC37A3, TUBG2, LPIN3, TF, UQCRB, MUC1, PRRT1, INPPL1, PARPBP, GAL3ST4, BRMS1L, SLC7A8, SLC5A5, EMC7, SF3B4, EPN3, ASIC3, SLC26A9, GAB3, TRIML2, SBNO2, STOML1, NDUFS3, RPS13, BCL11A, SLC67A1, PGRMC2, PPT2, LPCAT4, TOM1L2, NSUN6, RPS27A, KITLG, DSTN, NTN5, MITD1, MED25, ARHGAP40, ARPC5, CLDN15, CIRBP, C9orf40, COX6B2, RNF123, GSKIP, ZFPM1, TMSB10, FASN, ATP5F1E, RBM14-RBM4, LAMTOR4, MLXIPL, DDX47, PDK2, AHDC1, FHL3, NENF, TUBB4A, FHOD1, SMIM13, RPL34, MRFAP1L2, FCHO1, ARHGEF17, KDELR1, GAR1, ZNHIT3, RAD23A, COMMD1, KLHL27, BCAR1, ICAM5, COX18, GET1, SNAPC4, GRIN2D, OSTF1, SMIM14, QPCTL, NDUFS6, NPIPB15, UNK, WDR5B, MGAT5B, KMT2B, TMA16, ERH, DENND1A, CCNG2, SYVN1, FAM89B, ZFAND1, SULT1A4, SCLY, SNRPD2, CNIH4, TESK1, BBS12, ZNF341, CARNS1, CLK4, INPP5J, B4GALNT1, EPN1, ZNF19, ATF6B, FXYD6, BBLN, UBAP2L, HNF1B, XYLB, HCFC1, TNFSF12, YDJC, IFNAR2, CACNB1, MS4A15, ABRACL, MAST1, RIN3, HSF1, GON7, NFIX, SIGMAR1, MAPK15, UQCRH, ALDH3B2, ATG12, ABCD1, GPD1L, MTSS2, CDK11A, ARL4A, NHSL3, TBC1D10A, ZNF219, NFATC4, TNFSF13B, CD47, TNK1, IQSEC2, CALML4, FAM81A, YEATS4, NKX3-2, GDF15, POLR1F, PCLAF, CBX3, STPG4, KLKB1, PRELID3B, WDR72, KCNH3, WNT7B, POLR2A, MLLT1, SLC16A6, MIDN, RBM48, ZNF112, ARRDC1, TMX1, NUDT15, TRIM13, TAF1D, TIGD7, PIGZ, MBD6, AGPAT5, TMX3, SNRPF, NDUFAF4, HDAC7, RPUSD1, RUNX3, DOT1L, CAMLG, SNX12, TGDS, EIF4E1B, USP33, ANKRD49, COA6, MAGOHB, BIRC2, HINT3, PHF12, TBC1D3C, GTF2E1, ZNF865, PNO1, ABHD16A, BTBD19, PRR12, MAML3, EGR3, PLIN4, FANCL, CLASRP, CRTC3, INPP5E, LSM8, MRPL39, PNPLA7, MOB1B, CARM1, GPS2, U2AF1L4, LSM6, SLC2A9, GLIS2, CLIC3, SRRM2, AP3B2, GSTO1, APC2, ZNF572, CBLC, GRAMD1A, MUC12, TRIAP1, RPL9, MAMLD1, SLC38A3, F8A3, SEC61B, ZNF335, TMEM200A, MPZL3, COL9A2, KCNJ15, ATP13A1, NDUFAF8, MFSD8, ATP5PO, CETN3, PEX2, RUFY4, ACAD8, ARC, ZNF503, SLC25A30, SRP9, ZFC3H1, HPF1, H3-3A, KCNC3, RPL39, TNS2, APOBEC3A, MRPL33, TMEM14A, ROBO3, ATRNL1, TMEM8B, NDFIP2, ACD, GIMAP2, HES2, CAMSAP3, RBM45, HGS, ANAPC11, PLXNB3, P3H2, RPAIN, REL, NCOR2, LY6E, NPRL3, CDA, NDUFA1, INO80B, NPHS1, MZF1, PIGQ, DCPH1, SMKR1, TLX3, UNC13D, MORN2, CDH15, MPZ, LAMP3, PFN2, DUS4L, PAQR3, G6PC3, COX17, ZBTB1, RNF43, SH3BGRL3, DHRSX, DOCK6, GIN1, VWA7, MLST8, KYAT1, H2BC18, SLC29A2, PLXNC1, EPHX4, KLF2, TICAM1, INSIG2, NR1D2, MACC1, MRPS33, IRF7, SLF1, RPS15A, VCPIP1, TEX14, FPGS, ZNF703, UQCC5, RPLP1, PPP1R13B, PAG1, OSBPL7, PCSK4, UQCR10, B3GALNT1, CCN1, WBP1, PILRA, TECR, CCDC120, MARCKS, SYNGAP1, WDR91, GATA2, GPR137C, CALHM5, REEP6, CAMKMT, JUN, EID2, MRPL23, FAM131C, FGFR1OP2, BAHCC1, SCOC, ABTB2, CCNP, SLC25A46, ICAM1, TP53INP2, RPL7, PITPNM1, ENTPD2, SH3GLB2, ZNF283, GRSF1, SIKE1, NTF3, NPAS2, CHKB, TMEM208, DTX2, HSPG2, SPPL2B, INSL3, CNPY4, FADS2, TRMT112, PRIMA1, NDUFB3, FEZ2, EHD2, DBR1, LIPT2, RGMB, SLC27A1, PRCC, PPA1, IPO8, SLC45A1, FXYD5, SLIRP, SHFL, SOD1, STRA6, C1S, SNX16, PIN4, DNAJC30, SUSD2, ACHE, TSKU, ZNF397, ZWILCH, TXN, LRRK1, PFN1, ATP5MG, PIGT, FANCB, CALM2, SEMA3E, XPO1, LRRC61, CYSRT1, SLC39A8, TROAP, YES1, AK8, MED15, TSLIG2, SP2, CAMTA2, VBP1, REXO1, LENG8, DMPK, FIBCD1, RAB5C, ZMIZ1, ZC3H3, RNF25, NOL12, SCAMP2, CASD1, SGSH, SARDH, RPL37, CTF1, SMIM10L2B, PSMD4, SLC35A1, ACTL6A, GSTM1, NPIPA8, LMO2, TLCD4, ZFHX2, SMCO4, IQCN, JUP, IRF9, QRICH1, TM2D3, CNKSR1, MYBL1, ITGAE, STX7, SELENOS, ANKRD13B, PPID, PSMD7, OR51I1, CLCF1, CCDC126, IGIP, TSLIG3B, D2HGDH, ACP7, IVNS1ABP, DEDD2, ROGDI, CCDC121, OTUB1, PLEKHG2, VPS33A, ZNF189, LRRC24, ZFPL1, C20orf96, RPL27A, ZNF577, TXNDC17, MED31, BMI1, MROH1, CAPZB, LRP5, CAPN15, FEZ1, CXADR, IDUA, ALG10B, RHOB, TUBA1C, UHMK1, C11orf68, AGRN, C1orf159, VWA5B2, SLC30A1, H1-4, MPIG6B, ID3, PLXNA3, CRPPA, ACRBP, INHBB, EXOSC5, MMP28, RNF207, ARMH1, MYD88, CLCN7, TRABD, PM20D2, NPIPB4, COX10, TAF13, POLR2M, HTR6, LMF2, PUSL1, GATA3, TRIM62, RTF2, LOC122526780, MDC1, SYT8, PLB1, SIMC1, PLEKHG5, TAF1A, MEN1, FBXL3, DNAH17, CDK5R2, HTR1D, KCNQ4, TEFM, RTP4, ARMCX3, ATP6V0E2, WNK2, RPS3A, BNIP2, IER5, DYNLT2, FMR1, MLF2, SETD1B, SHKBP1, RNF139, CNOT6L, DYNLT3, RPL22, POTEI, PPP1R13L, ELL, ZBTB45, SMARCC2, ST6GALNAC4, NUCKS1, WBP2, ALG10, CPVL, BHLHE40, MSANTD1, TEAD2, HECTD3, UBE2B, SLC39A4, SCGB2B2, THAP2, RPS6KB2, CERKL, ALOXE3, ZNF396, LMNTD2, ZNF461, FAM193B, SH2D2A, C18orf54, GGH, NME5, CILP2, PIGW, TOGARAM2, HOXB5, DUSP8, MYDGF, TCIRG1, SRF, ADAMTS7, PPP2R3B, PFDN4, GPR3, TNS4, BRSK2, RCN2, TIMM29, RBIS, SHISA4, HNRNPA2B1, AP3S1, ZBTB26, PSMB8, YLPM1, ZNF362, RAB2A, C12orf76, GLS, ZBED6, MT1X, ZDHHC8, SCAF4, BEAN1, TMEM167A, UTP3, LAG3, NAA10, NAT16, FADS3, PCGF2, RPS21, MED24, MACROD2, CIC, KGD4, SLC2A13, PLCB2, SLC17A7, TRIM46, ANO5, CYB5R3, NPIPB13, SEM1, MGRN1, TAF1C, GNPDA2, PLCD3, CMPK1, H2AX, SMIM26, ATP6V0A1, SMPD4, UFSP2, TMEM86B, ARL14EP, NFYC, JRKL, RBP7, PCGF5, GTPBP10, ZFP36L1, PDE4A, ZNF574, NAA80, TMEM60, TMEM161B, PLEKHN1, SLC30A3, STK17B, NPR3, MBOAT7, LCORL, RPL36AL, CYP2S1, SWT1, LGALSL, ZNF547, PLK3, C21orf91, R3HCC1L, RPL30, RHOU, TMSB4X, TMEM94, FBXL13, NPHP1, H2AZ1, ACSBG1, DLX4, CFAP74, ZBTB41, GNPNAT1, VMA21, IFITM2, SYDE1, MOSPD3, WIZ, ZNF365, HMGN1, ATXN7L1, RAPGEFL1, MYC, EXOC8, FAM241B, CD274, PKMYT1, TRIM23, PORCN, SET, CDKN2A, CNOT3, SNAPC3, NPIPB2, ADGRL1, AQP1, NOS3, ZNF770, C11orf24, LDLR, TBC1D17, CRTC2, NR1D1, SULT1A2, OR10H1, NCALD, ZNF77, C6orf136, RPL21, POM121C, MRPS28, FOXM1, CAPN5, UCHL3, HID1, USP12, ACTMAP, MYADM, FAHD1, DNAJC25, FAM229A, CNIH2, TUBA4A, NSMF, ADGRD1, TCF7L2, WDR24, SSR3, MICALL1, MYO15B, DYNLL2, ETNK1, AGFG2, LTBP4, CCNK, LSMEM1, ADGRB2, DENR, LRRC37A2, ASAH2B, LLGL1, ATP5MK, ATP2A1, BET1L, UBQLNL, HRK, IL18BP, ZNF594, FRMPD1, ING2, ARSA, CYP46A1, UBE2K, TPCN1, SLC25A22, ABCA7, KANSL1L, SEMA3F, SPRED3, EMC9, RTL8C, MSI1, POLR2D, NEIL2, SH3GL1, DESI2, PPM1K, DDO, ADAM11, RPL22L1, RSKR, ZNF616, DMWD, ZBED3, NELFA, DBNDD2, EFNA4, RHBDD2, DRC5, LGALS3BP, NOVA2, TOMM20, RPL35, RAD51AP1, ELMOD2, COL13A1, KLHL28, PSMD10, ENY2, GRIN2C, SLC22A17, GYS1, COPS9, NAP1L5, SCN9A, EFNA2, PNKP, ACVR2A, APBA3, LAMA5, C1QL1, BORCS7, ATP6V1D, SAMD10, ATAT1, C5AR1, GMCL1, MSMO1, IGFBP5, ZNF322, MCOLN1, GLIS1, KCTD13, TMEM217, MZT1, PTAR1, CHRM4, LRFN3, KMT5C, COL20A1, ZYX, BTBD2, SF3A2, PAQR6, ATXN7L2, GMIP, CMTM7, DUS3L, FOXH1, GSTM2, GAB2, SHISA5, DBNDD1, IGSF9, MUC16, OTUD1, PRSS8, CRTC1, TLE2, RPS19, NLGN3, SLC22A4, GNG13, BRD4, SPINT1, MYCBP, ZNF527, BORCS8, STRN4, LIPE, FBXO46, DXO, SLC25A23, PRR14, ZNF181, TRIM59, ANO9, MRFAP1L1, SYCE1L, CTC1, ARLN, KAT2A, TIMM8B, TAS2R3, PPP1R15A, RBM3, B2M, RGMA, MCIDAS, SHTN1, TSFM, STRC, LSM5, REC8, CYBB, CSNK2B, ANKRD46, SEMA3B, PCDHAC1, GNRH1, DCAKD, ZNF250, SEMA4B, KLK10, PHF21A, LBX2, ODAD1, PNRC2, ZBTB8A, RAP1A, WDTC1, SPIN2A, HEATR3, TRIM8, PI4K2B, LYPD1, CTSD, PACS1, PEX14, CCN2, CARMIL3, ATP5ME, CABLES2, MMADHC, VWCE, CHORDC1, CNOT4, TTC14, MUC4, PPDPF, SIX3, CLDN3, NCK2, RPL23, ADAMTS4, KRTAP2-4, ABCA2, NBEAL2, HCFC1R1, FOXJ1, OSCAR, RPUSD3, NPIPA7, PLEKHM1, CASZ1, POLD1, MATR3, IRF5, PXN, MIF, XRCC4, FOS, SLC16A13, H2BC6, COL1A1, CEP170B, FHIP2B, RPS17, MFAP2, TBC1D3D, PRR22, PSMA3, COL27A1, GSK3A, ELP6, POU2F2, DACT3, BIRC7, FBXL16, PTCH2, NUP214, ADM5, ZBED11, BRI3, ZSCAN9, KCND1, C17orf75, DCP2, NOTCH3, CMIP, TENT5A, DCLK2, ADAMTSL5, SLC29A4, SRCIN1, CDC42EP1, CDHR3, MRPL47, NYAP1, TJAP1, RPL31, HHLA1, DEPP1, SPIN2B, C19orf47, SSC5D, CTXN1, SPTSSA, RNF126, ADAMTS13, DNAJB9, SPOPL, HINT1, LTBP3, QRICH2, NDUFS5, CYCS, MCTS2, MRO, ELOC, CIT, ARHGEF18, DUSP1, OSGEPL1, FRMPD2, SOWAHD, ST3GAL6, TBC1D3, SDHD, CBFA2T3, EIF4A1, TMEM59L, PROSER1, ZC3H12A, ZFP36L2, BCL9L, SAP30, TNFSF15, GPRASP1, ABCD3, ARID3B, GLI4, EED, KLLN, NDUFB1, MRPL52, TAF6, OBSCN, ATXN2, UPK2, ZEB1, PLA2G6, HSPB1, AKR7L, MRPS23, EME2, SLC26A2, MAN2A1, GCNT4, FAM47E, UPRT, NPIPB12, TMEM145, CRACR2B, TOMM7, RAB11B, DPH3, PRODH, ZNF780A, SZT2, ARL3, SOBP, ZDHHC17, PRMT2IP, ANKRD34A, CEP44, HPRT1, PDZD2, TMEM115, GORASP2, RNFT1, SETD1A, KLC2, TONSL, TTYH3, NOTUM, PLVAP, WNK4, RPS12, PHEX, TMEM201, BLOC1S2, ZSWIM1, RRM2B, HYAL3, RPL41, BAIAP2L2, ARMC10, PLD3, B3GNT5, DBI, KLK6, COMMD3, KLK1, LAMA2, EXD3, FOXRED2, KATNBL1, GABBR1, FOSB, LRFN4, ACVR1C, DPP9, DDIT4L, ADAP1, LRCH4, FBRSL1, TP53I11, WDR89, LHX2, CSRNP1, CLCNKB, KRTAP2-2, NOC3L, RBM12B, MARK2, ATP2C1, SCAP, PPRC1, RPS8, CENPL, MNT, DGAT1, FNDC10, DVL3, HDHD2, NHERF1, CHCHD1, OSTM1, DAGLA, ZNF555, RRAS2, ACBD7, HLA-DOA, NME7, NUP62, BKGD, RTN2, RPS27, GABARAP, IER3IP1, PYGO1, BCORL1, UBR1, THAP9, FA2H, COPS4, DNAAF8, BICRA, PPP3CA, SGK2, BRSK1, TP73, DENND4B, FRMD6, TNFRSF13C, ZNF614, DGKZ, CSKMT, NIPSNAP3A, NAV1, EFCAB7, AKIP1, TMUB1, GABRR2, NME2, SREBF1, C1orf115, ZNF441, TSC22D4, UFM1, PET100, RPL38, ATG4C, DOK3, PIP5K1C, HSD17B11, TMEM63B, HMGN4, KRAS, SERPING1, MROH6, EPHA8, RGL3, MRPL53, IL22RA1, GBF1, MMP25, RTN4R, GATAD2A, PFDN5, RPL5, GFY, PACS2, GAA, TCEAL8, AGAP9, POMP, ZFP30, LARGE2, ALG3, DOK7, NT5C3A, ACTR6, ZNF385A, SLC25A26, RAD9A, ETV4, TMEM170B, ZNF414, BET1, LINGO1, SLC9A1, PROSER3, SLC16A5, ATP5MC3, CABIN1, PLBD2, ZNF768, RSL24D1, TM9SF3, SEC31B, ATN1, GADD45B, LY6G5C, TMEM143, FRS3, AP1S2, RPS18, TIFA, PPP1R11, ITGB4, TRMT13, STK17A, AGL, LMBRD2, PURA, PAX2, DUSP2, PRRC2A, TIMM17B, NKIRAS2, ATPSCKMT, PGGT1B, CCDC28A, SCAND1, NUMBL, NGFR, GOLT1B, SMIM15

Column: 41416_2019_477_MOESM10_ESM.xlsx-WT-0-30-Symbol
Caption: peaked between 30 and 60 min following stimulation (Fig. 4a, b and Supplementary Table **8**)  Supplementary Table 8
Genes (1843): SCOC, RPS15, LYSMD2, CLCN7, DNAAF8, ALG10B, CDC42EP1, EME2, COX10, PROSER3, PCGF5, ZNF527, NKPD1, ACSBG1, SCAP, QPCTL, CLPP, TLCD4, ZC3H12A, IFT25, POP5, MCIDAS, PLEKHN1, UBE2K, IKBKG, MUC4, PCDH1, SLC26A2, METTL25, HGS, AKT1S1, NME5, ZNF283, PUSL1, COMMD6, MRTFA, LGALS3BP, MORF4L1, SLC10A5, SBNO2, LIPE, ATPSCKMT, RHOU, HCFC1, GSK3A, ARHGAP40, DNAJC30, FOXH1, MRPL22, HSPG2, ARRDC1, CRTC3, NHLRC3, MMP7, BCL3, CYSLTR1, SGSH, MED15, ZFP36, CETN3, PHF7, CMTM1, ZSCAN9, CDC50A, SCN9A, FBXO33, MINK1, FAM89A, PIGQ, SGK2, YLPM1, BIRC7, C1S, PGGT1B, MDC1, REXO1, PRRT2, PIDD1, NUP62, ITGB4, HINT3, ZNF322, ZFP30, POM121C, ZEB1, TRABD, RCN2, SNX12, PLPPR2, SWT1, WNK4, MED4, UQCRQ, ZMIZ2, TMSB4X, SNAPC4, IGIP, CIRBP, PDZD2, AKR7A3, BKGD, ATP13A1, RTL8A, UBALD1, RPL37, BEST4, LRRC37A3, BCKDK, RPL22, RPS24, SNRPG, TPCN1, CIT, DMAC2L, NFYC, ZNF461, TBC1D3, RAB2A, STOML1, MT-ND4, GIMAP2, PSMD4, MRTO4, TMEM191C, INSIG2, MIF, NDUFA2, WDR91, BAIAP2L2, TRIML2, ACTR2, CNPY4, AQP1, TARDBP, KBTBD3, BCAR1, UQCRH, PGRMC2, DBNDD2, BRI3, ADAMTS4, ADAMTS7, PDLIM7, ZNF250, RBM45, CHCHD7, EPHX4, SYNGAP1, KRTAP4-12, IPO8, NOVA2, LYPD3, TSPAN2, TAF13, PAX2, TP53INP2, BET1, SLC2A9, FPGS, UHMK1, SLC38A3, PHLDA2, CABIN1, LMO2, GLRX5, SOWAHD, ZBED11, RAB11B, RIN3, SMIM13, MOB1B, SIGMAR1, CCDC97, CCDC121, ZBTB17, PRIMA1, ST3GAL6, NDUFS6, COL9A2, TJAP1, NPHP1, DBI, RTL8C, MBOAT7, ESRRA, KMT5C, B3GNT5, SUSD2, C2orf66, FAM47E, DTX2, MAP1S, PLEKHG5, TSNARE1, LPAR3, HNRNPA2B1, STKLD1, BCORL1, NAA50, PCSK4, SEPSECS, IQSEC2, SHTN1, DCP2, MT1X, PPP1R11, RAP1A, SH3GL1, EXD3, APC2, ANKRD34A, TSPAN18, CTXN1, HSPB1, WDR5B, GAB3, FOSL1, TOX2, CIZ1, ARC, TP73, LRRK1, LRRC40, PORCN, NTHL1, NIPSNAP3A, MT-ND1, SLC75A1, PKN2, RAB5C, PPT2, NPIPB11, MLF2, SRCIN1, KITLG, DSCC1, RTP4, ASAH2B, NPRL3, FER1L5, REC8, ULBP3, UBQLNL, FOXM1, LAMA5, CAMKMT, CHORDC1, TAF1A, SHKBP1, SEMA3F, GRSF1, NCKAP5L, FADS3, GDF15, MROH1, RAB21, BTBD19, RNF7, DOK7, EFCAB7, ABRACL, ETV4, CCDC117, H2AZ1, ATXN7L1, TTLL9, RBP7, ZNF580, CDC25A, FOSB, MYL5, SLC39A8, MICALL1, SLC35E4, PTPN18, GNG13, UPRT, TEAD2, DGKZ, SMCO4, WDR97, JUP, GABBR1, YEATS4, MT-ATP8, SYT8, TNFSF13B, CALML4, CLIP3, CARNS1, STEAP1, CEACAM1, SREBF1, AHDC1, CRPPA, PDE4A, CYP4F22, RPAP1, RPLP1, LRRC37A, MED25, LPIN3, MAST1, HNF1B, CEL, ST6GALNAC4, SESN1, GEMIN6, NGFR, EPHA2, TSTD3P, GATAD2A, RBM3, PNRC2, NUDT15, UEVLD, NPIPB15, TULP3, CLK1, NHERF1, PI4K2B, PON3, HARBI1, TMEM201, ZNF77, NR4A2, ZBTB6, SET, TIMM17A, ADAP1, DEDD2, TTC14, HTR6, HID1, SMTN, OR51I1, PILRA, TMX3, DNAJC12, DOCK6, GAS2L1, SF3B4, HECTD3, S100A2, LTBR, PRRC2A, ZNF408, TPP1, NDUFA1, KCTD13, LHX2, FANCF, SELENON, BRSK2, RPS3, RPL39, OBSCN, ZNHIT3, RHBDD2, ZNF703, CSKMT, SLC67A1, ZMIZ1, ZNF19, SEC61B, MYL6, PEX2, MAPK4, KDM6B, RNF139, IER3, YOD1, PAQR3, PEAR1, SRRM2, MAP3K14, MAPK15, CALHM5, SAP30L, CHURC1, TNK1, IDUA, SBK1, PACS2, P2RY1, CSAG3, DYRK1B, SLC2A13, GNRH1, TGFB1, ZFHX2, ZMYM6, TUBB4A, RFXAP, FXYD6, LYPD1, RBM48, PPAT, FADS2, TMEM94, SLC7A8, B4GALNT1, MCTS2, TBC1D3C, LACTB, MAP3K12, MSMO1, CERKL, SMIM26, BZW1, SGTA, CBX3, B2M, SLC29A4, GJB5, TBC1D17, FHL3, NOL12, LENG8, SEC61G, OSTF1, TNFSF12, ATP6AP2, FRS3, WIZ, C18orf54, MYOM1, CDC42EP2, ABCA7, NAT16, CDK18, RTN4RL2, ATP5MJ, S100A6, MACC1, BRMS1L, IVNS1ABP, MYBL1, PPRC1, LIAS, POLR2M, COX17, SMIM15, MYO15B, IGFBP5, HTR1D, MEN1, CMTM7, CACNA1H, BEAN1, TRAPPC5, MATR3, NAA60, ARHGAP17, TEFM, ZFP36L1, MRPL27, TESK1, LDLR, CDK20, KLC2, TMEM8B, SYPL1, TAS2R3, NOTCH1, TMEM115, ZNF547, CABLES2, SULT1A4, NAV1, ZNF805, DCAKD, GAA, STRC, WBP2, ANKRD13B, ABCD1, ATRNL1, WNK2, XYLB, LAMA2, PKD1, HPF1, ZNF574, DACT3, TRIM8, RPL22L1, ANO9, POLR2D, MUC20, KRTAP2-4, WDR90, MYC, UFM1, PRKD2, ZNF85, CEP97, TMEM200A, GOLT1B, CNOT6L, ZNF219, CDKN2A, ST8SIA5, ANKRD37, ODAD4, DCST2, NTN5, NOS3, RNF207, HEATR3, C9orf40, SLC39A4, SNX16, CTF1, RTN4R, DNAH17, LIN7C, MT-CYB, MYRF, SEMA4B, C6orf132, RUFY4, ZDBF2, REEP6, RIN1, RPL27A, SCARF2, BANF1, DYNLL1, ZNF362, SLC25A23, DDX47, RTF2, AMH, COL27A1, NAPEPLD, CD74, GATA2, RPL9, MFAP3, ZNF358, CYP2U1, PGGHG, MOSPD3, SPINT1, IL2RB, TCF7L1, RAP2A, TIMM8B, NFKBID, BCAM, HDHD2, IRAK4, MARCKS, EFNA2, CMTM6, TSKU, SIKE1, MIER2, TNS4, THAP2, ATP5MG, ZDHHC17, MSI1, AP1S2, PIGN, TSTD1, EED, PPP2R3B, GET1, TCAP, SLC30A3, NENF, ACD, RNF126, OSGEPL1, FAM107B, IGDCC4, SNRPF, BNIP2, MED31, FAM229A, NDFIP2, MGRN1, TGFBR3L, VEPH1, JRKL, UPK1A, C6orf136, NDUFS3, CLASRP, ABTB2, ACHE, H2AX, APBA3, SNAPC3, ARHGEF18, LRRC61, KIAA1549, CHERP, MIB1, MRPS2, GGA3, ME3, HMGN1, CITED2, GMFB, PSMB1, VWA7, MED16, ZFPM1, VMP1, ACAD8, PLK1, ZNF181, PFDN5, INPP5E, DAG1, RTN2, RRAS2, ENY2, WDR72, PRR7, CYP46A1, MT-ATP6, FKBP1C, CHRM4, MYDGF, FNDC10, ADGRD1, FAM222A, FPGT, AKR7L, DYNLL2, MSANTD4, ZNF397, CAPN5, ESR1, IRF9, GYS1, CSNK2B, PLK3, GSTM2, ZNF577, GGH, BSCL2, TCF7L2, HMGN4, C1orf115, ZNF341, SLC4A11, GATA3, GAR1, S100A4, ISOC2, ZSWIM1, PLB1, PPP1CB, AKIP1, SHFL, RNF44, SMIM10L2B, C19orf47, CDK11A, GNPDA2, ADM5, XPA, PCGF2, CHPF, DCPH1, PDZD7, PLIN4, RPS13, TSSK3, PIGW, RSL24D1, RAD9A, ZNF573, UCP2, PNPLA2, SLC16A13, LYSMD3, CDA, C2orf69, MAN2A1, SSC5D, PRAM1, ARL3, CLDN3, COPS9, F8A3, MRPS28, ERF, SELENOS, SPRED3, CD276, RPL35A, RPL31, TMA7, ZNF213, KCND1, ADRA2B, ARSA, LSM8, TMEM86B, SLC16A6, SPIN2A, FAM81A, RSRP1, SIX3, PRR36, ABHD16A, NPIPB3, CCNP, SOBP, PRAG1, CYP1A1, RITA1, MAPK1IP1L, ATP5PO, STK17B, C20orf96, NCALD, LMNTD2, TGFB1I1, PXN, SP2, SCNN1D, GAL3ST4, ADAM11, GRIN3B, ZNF112, SORBS3, TFAM, DNAAF10, ARMCX5-GPRASP2, IGSF9B, CAPZB, NPIPB5, LRRC56, RAB6C, PFN1, PSMA3, TMEM60, DUOX1, EMC7, NT5C3A, CACNB1, IAH1, MS4A15, COMMD1, BORCS7, SNED1, MUC12, EEF1B2, GRIN2D, NDUFA5, ACP7, DENR, PSMB8, ARHGDIA, DUSP1, COL13A1, ONECUT3, ACBD7, CIC, FBXL19, KATNBL1, SF3B6, VPS9D1, IL22RA1, TRMT13, CCDC17, ATG12, SH3GLB2, PIN4, PAK4, WDR24, SLC16A5, CASKIN1, NCK2, ACTL6A, MRO, EP300, PTCH2, ZNF555, PITPNM2, SCLY, VBP1, GLIS2, C5AR1, PLXNC1, HINT1, KRTAP2-3, CDK5R2, TMEM143, TUBG2, CNGA4, QRICH1, FOS, SETD1A, NDUFS4, PDIK1L, CLEC11A, LRRC37A2, KLF2, INPPL1, KLKB1, DBR1, BEGAIN, TRPM5, TONSL, AK8, CLCNKB, HSD17B11, ITGB7, NDUFAF8, FERMT3, NSUN6, CYSRT1, NFATC4, PSMD10, MUC1, LSM1, CNOT3, SMARCC2, LRRN4, RPS12, SLF1, TRIAP1, FCGBP, ZFP36L2, ARMH1, CDH15, RPS27, BICRA, CDC37L1, GAB2, C11orf68, DOT1L, NPDC1, RBPMS2, CTSD, ZWILCH, SEMA4G, FOXJ1, HOXA7, SIMC1, FAM110A, OR10H1, PARPBP, PEX14, TBXA2R, FOXRED2, RAD23A, UFSP2, GRIK5, R3HCC1L, MT-ND5, SPPL2B, LINGO1, DYNLT2, SDHAF4, SLC45A3, FMR1, AGER, HDAC7, PPID, RERE, CYB5R3, TTC31, UQCC5, ACVR2A, NKX3-2, TMEM150A, KLHL28, FBXL16, PITPNM1, XRCC4, WDTC1, AGRN, RARA, MT-CO3, VWCE, CASD1, RPS17, MLLT1, COX7B, MGAT5B, FAM222B, NOTUM, FGD1, USP36, POM121, TMSB10, MT-ND2, MLST8, ARHGAP1, TOM1L2, CCN1, CYP2S1, SIPA1L3, PLEKHM1, ENTPD2, SLC22A17, LSM11, NFIC, SIDT2, PPP1R13B, HSF4, ZNF414, PNO1, DTD2, ALDH3B2, GFY, LIPT2, COX6C, ATP5F1E, DPY19L4, KLHL17, NME2, SEMA3E, SAMTOR, HSD17B6, CENPU, PPP1R3D, NUP214, ZYX, CFAP74, SLC30A1, ATP6V1D, OSTM1, ACRBP, SLC5A5, RAC2, UBAP2L, EGR1, ICAM5, MROH6, ABCA2, ZNF711, RTKN2, HPRT1, ATP6V0A1, TMEM170B, COX7C, RASA2, BRSK1, ZNF770, SDHD, ALOXE3, FEZ1, COXFA4, BCL2L2, ROGDI, DLX4, PPP1R15A, ATXN2L, NPAS2, IGF2, EPN1, ZSWIM4, ING2, LAMP3, MYZAP, MZT1, UNC13D, PPP1R13L, MT-ND4L, INHBB, CHAMP1, PPM1K, PRRT4, THUMPD1, TF, PRRT1, PIGT, NYAP1, CNKSR1, TSLIG3B, ERCC8, SARDH, RNF123, FASN, UTP3, DRC5, COPS4, BIRC2, MPZ, D2HGDH, BIRC5, UQCR10, GLS, SAMD10, SWSAP1, CHRNB4, POLR2A, TEX14, MT-ND6, AGAP9, CACNA1G, YES1, SEC11A, DNAJC19, CYCS, LGALSL, CDC26, TBX6, CAMSAP3, SCAND1, MRPL52, REL, MMP28, MCOLN1, DENND4B, BORCS8, RNF43, TAF1D, BCL11A, EID3, ICAM1, PLP2, COMMD3, EGR3, MT-CO1, ATP6V0E2, GTPBP10, IFNAR2, MMP25, ZBTB41, NELFA, FAM117A, MARK2, ZNF780A, SYCE1L, SEMA3B, ELP6, CASZ1, TECR, ZFPL1, TIGD7, SRP9, SPTSSA, MBD6, PHOSPHO2, TBC1D10A, HS2ST1, MAML3, UNK, DESI2, NDUFS5, FAM228B, NTF3, UPK3B, KLK1, PHF21A, DNAJC25, RHBDF2, GTF2E1, DUSP2, ATP2A1, DNAH1, LSM6, TMEM106A, TMEM161B, NHSL3, CYP26B1, INSL3, GPS2, CLCF1, FXYD5, PHF5A, AGBL3, ERH, CNOT4, LY6E, CCNG1, PRKAR2B, SULT1A2, SLC25A30, RTBDN, TTC34, NDUFB1, TOMM7, H2BC18, TMEM14A, ZBED6, PRR22, TROAP, ODAD1, SLC4A3, MUC3A, SPIN2B, RPS6KB2, ZNF780B, CIMAP1B, LSR, RPUSD1, SLC22A4, GABRR2, ZNF614, CISD1, OTULIN, CCNK, MRPL46, SMIM14, CENPL, MZF1, NOC3L, CCDC125, PKMYT1, TPRKB, LAMTOR5, LPCAT4, ELL, TMEM217, SNRPD2, SRRM1, PCED1B, STX7, PFDN4, POLM, KLHL27, KMT2B, GPR158, DCUN1D4, INPP5J, HYAL3, TIMM17B, SLC29A2, GRINA, MAPDA, OTUD1, UBR1, UBL5, SF3A2, YDJC, PLVAP, CRTC1, RBIS, MTSS2, CDC42SE2, GMCL1, CREBBP, FHOD1, PPARD, PPP3CA, CLDN15, TMEM208, ATP5MK, VCPIP1, TLE2, MDH2, MEGF6, TLX3, RPL23, H2AC19, TXNDC17, PNKP, SCAMP2, DUSP8, MRFAP1L1, CCN2, NDUFB6, POMP, SLC9A1, SCNN1A, CAMTA2, ACVR1C, NR1D1, FCHO1, CSRNP1, F8A1, CBLC, C11orf24, RBM12B, JUN, LSM5, ZNF84, ID3, TUBA1C, RAVER1, MAST3, CCNG2, CACNA1A, NDUFB3, PML, TTLL3, CLHC1, RAB3IL1, SETD1B, MMADHC, RPRD2, PRR12, WDR89, UPK2, ZBTB26, TM9SF3, SMKR1, SDR16C5, BLOC1S5, IRF5, GCNT4, HRK, TMED1, TRIM46, PAG1, RNFT1, RALA, TMEM242, CILP2, RPAIN, NAV2, AMOTL2, PCDHAC1, CEP44, STT3B, HOXB5, TMEM167A, POLR1F, RSKR, ITGAE, MIDN, PURA, SZT2, BBLN, NUMBL, SYDE1, DAGLA, CEP170B, BHLHE40, GGCT, LCAT, MPZL3, GLI2, THAP9, NRG2, EPN3, RAB5IF, ROBO3, ZNF365, BLOC1S2, ARRDC3, GLI4, FEZ2, EIF4A1, DUS4L, PPDPF, TNS2, STRA6, ZNF616, FBXL3, FAHD1, RPUSD3, PCED1A, SLC27A1, SLC17A7, ABCB8, TP53RK, LRRC24, RPL37A, ARL4A, CLIC3, PLAC8L1, SETD9, CYP2D7, DMTN, HES2, ZBED3, SMN2, KLK6, LTBP4, CISD2, DXO, EXOC8, PTDSS2, BAHCC1, KRAS, NPIPB4, TMEM175, KLLN, ZBTB1, PDK2, GRIN2C, NLGN3, COL1A1, SNAI1, PM20D2, CCDC28A, LRCH4, PTPN23, KCNH3, NKIRAS2, IFI27L2, SEC16A, CLPTM1, DYNLT3, ALG3, TBC1D7, RPS14, PPP6R1, FAM241B, PIP5K1C, PAQR6, SCGB2B2, COG8, LMTK1, LGALS9, ZNF335, EXOSC3, FIBCD1, SLC26A9, TMA16, CRAT, NDOR1, COX7A2, PPP2R3C, H3-3A, IDH3G, G6PC3, TNFSF13, TMEM145, COMMD10, WASF1, KCNJ15, GABARAP, SLC45A1, HHLA1, C1orf159, PRMT2IP, RPS19, METTL18, ASIC3, BTBD2, CIMAP3, ZNF189, MAMDC4, ATXN7L2, IER2, DBNDD1, DEPP1, ATXN2, ANKRD49, RBM7, CXADR, PTAR1, CC2D1A, NCOA6, CD47, ADAMTS13, TMEM52, P3H2, UQCRB, EXOSC5, STPG4, MAGOHB, LBX2, NRGN, FBXO46, NPHS1, MLXIP, DNM1, KIFC2, ARL5A, AP3B2, FAM193A, TSLIG2, POTEI, HLA-DOA, MT-CO2, NPIPA7, SMPD4, SOX13, ZBTB8A, TMUB1, TSC22D4, COX5B, DMPK, KDELR1, UNC5A, PNPLA7, ACTMAP, MICOS10, SMNDC1, KLK10, PLXNB3, LSMEM1, ZNF628, PLCB2, TRIM74, HMGA1, CTC1, WNT7B, RAPGEFL1, TATDN1, AGL, TBC1D3D, MREG, MFSD8, EHD2, DPH3, TRIM59, MNT, MDFIC, MSLN, NEIL2, B4GALT3, SLC29A3, PLEKHF2, PLA2G6, LTBP3, TMX1, TRIM23, GNB3, DHRSX, FGFR1OP2, CRTC2, LLGL1, ANKRD46, PSMD7, DDIT4L, TNFSF15, PSME1, LCORL, FCF1, ALG10, TOGARAM2, ARLN, RFESD, AGPAT5, BET1L, EFNA4, U2AF1L4, DSTN, ARL14EP, PYGO1, BRD4, UBE2B, EIF4E, SERINC2, ZNF302, ATG4C, POLD1, ECH1, IGSF9, RPS20, COX6B2, OSBPL7, PLD3, RPL21, SEMA6C, FHIP2B, RGMB, ZNF865, LRFN3, RRM2B, PIAS3, VWA5B2, KYAT1, ARMC10, VPS37B, COA6, EGR2, QRICH2, SPOPL, MPIG6B, DUS3L, EID2, ZNF768, SEC31B, TMEM63B, FBXL8, SOD1, MRPS23, DOK3, ARID5A, KRTAP2-1, ZNF385A, MITD1, IL18BP, FGFRL1, CDH24, TICAM1, LGI4, FRMPD2, MRPL53, SLC25A22, RPS27L, SNRPE, TP53I11, MED24, B3GALNT1, TEPSIN, EMC9, TCIRG1, BOC, ENTREP3, MRPL54, TENT5A, RNF25, AGPAT1, RAD51AP1, RPL5, RPL7, NKAIN1, KGD4, ALG5, PHF12, CRACR2B, LMF2, RHOB, NMB, MTCL2, ANKRD16, APOBEC3A, GRAMD1A, LAG3, PCDHB13, CRYBB3, PRKCG, UCHL3, DNAJB9, GIN1, TOMM20, ZFAND1, FBXL13, GPD1L, LHB, NBEAL2, CD274, SCAMP4, DHX34, PEMT, SAXO3, ZNF142, MEF2D, SERPINE1, CBFA2T3, TMC8, NR1D2, RPS3A, NAA10, PRTN3, WDR31, RPL34, ZNF441, NME7, DMWD, MRPL39, BMI1, ZNF396, ZNF594, LARGE2, SLCO1B3, PIGZ, PHC1, MUC16, GMIP, FAM131C, MORN2, GSTO1, NTSR1, MYADM, SLC25A26, PLXNA2, XPO1, TUBA4A, TGDS, ABCD3, GORASP2, FBRSL1, GPR137C, FANCL, SAP30, NLGN2, MFAP2, ARMCX3, CAPN15, SKA1, RDH14, GSTM1, NXPH4, SERPING1, TMEM59L, TIFA, FAAP100, ATP5MC3, DENND1A, HNRNPA3, C1QL1, DGAT1, HCFC1R1, CUL5, ETNK1, CHST1, ARHGEF17, C12orf76, SRCAP, SRF, MSANTD1, TCEAL8, OTX1, TM2D3, RBM27, IER3IP1, GON7, KAT2A, TXN, SPCS3, OVOL2, CARM1, SAMD5, COL20A1, PIPOX, MRPL33, SLIRP, LRP5, ZNF469, C21orf91, AGFG2, PCLAF, COL6A1, PPA1, GRID2IP, USP12, IRF7, DLGAP4, TAF6, MYCBP, RSPO4, FBXO30, ADGRB1, NPR3, CEPT1, MANF, NXT2, RPS18, ATN1, MACROD2, ACTR6, TRIM13, PLBD2, GPAM, PACS1, RAB3A, CCDC120, PRICKLE3, C2CD2L, PET100, CPVL, HEXD, PRSS8, SCAF4, SLC2A4RG, FOXP4, SLC35A1, BACH1, RELA, ULK1, SLC6A12, CARMIL3, GADD45B, RUNX3, LY6G5C, TIMM8A, GNPNAT1, NDUFAF4, IQCN, SAMD4B, NSMF, MYD88, SLC25A35, DVL3, EPHA8, SH2D2A, ARPC5, COX14, PFN2, FNTA, SLC25A40, HSF1, AP3S1, PHEX, ATP2C1, CHCHD1, KCNQ4, GPR3, RFK, COX18, CNIH2, BRPF3, IFITM2, CDHR3, RBM14-RBM4, CAMLG, NUDT13, STK36, ELMOD2, RPL35, ATAT1, MRPL47, NR4A1, PRSS22, USP33, TRMT112, SPATA2, CNIH4, GPRASP1, RPL41, TTYH3, GBE1, AP1G2, DPP9, FBXO22, ARL2, ZNF503, MLXIPL, TBL1XR1, NUCKS1, GBF1, SLC25A46, PRCC, KANSL1L, ANO5, INO80B, CCDC126, ELOC, RGL3, ZDHHC21, OSCAR, WDR36, EIF4E1B, ADGRL1, H1-4, CALM2, ZFP62, EPOR, PLEKHA6, LMBRD2, RNF208, SOCS4, CRIP1, SAP130, VPS33A, RPL38, TSC2, HSD11B2, RPL36, SHISA4, RPL36AL, NOTCH3, FAM89B, ACY3, MRPS33, NPIPA8, DNAAF3, RPE, TMED7, RPS8, ZC3H3, IER5, RPS29, ANAPC11, ATF6B, CLK4, NFIX, TFAP2A, NOC4L, RPS21, ATG16L2, RPS27A, ZDHHC11, NAP1L5, CHKB, ARID3B, GSKIP, FA2H, KMT2D, PRR14, SHISA5, FANCB, KCNC3, ZFC3H1, MAMLD1, GPR83, NCOR2, HMGB1, ADAMTSL5, PLCD3, PER1, RPS15A, LPAR2, RPL30, ATP5ME, TSFM, C17orf75, VMA21, ZFYVE28, FRMD6, CMPK1, TAF1C, CMIP, STK17A, SH3BGRL3, POU2F2, DDO, OTUB1, NFATC1, WBP1, BCL9L, LRFN4, SYVN1, KIAA1586, TNFRSF13C, TIMM29, PROSER1, FRMPD1, KCNAB3, CYBB, ZNF572, DCP1B, KRTAP2-2, PLEKHG2, GLIS1, PRELID3B, ADGRB2, SSR3, ZDHHC8, C9orf152, RGMA, JUNB, TRIM62, ZBTB45, IMMP1L, USB1, STRN4, PLXNA3, LAMTOR4, RACGAP1, BBS12, ARHGAP33, DCLK2, FAM193B
